Source: Rummagene, which extracts columns of genes from supplementary tables. Genes are given as human symbols even where the study used another organism, and not in the table's order.

Genes (5): GAPDH, CCNE1, CCNB1, CCNA2, CCND1
Column: ijms-25-06484.nxml-Table_1-Gene

Paper: PMC11203866
